Source: Rummagene, which extracts columns of genes from supplementary tables. Genes are given as human symbols even where the study used another organism, and not in the table's order.

Genes (11): CD14 CD163 CD4 CD68 CD8A CX3CR1 IL9 IL9R MOG MRC1 PTPRC
Column: 12974_2020_Article_1770.nxml--Primary_antibody
Caption: Snap frozen tissue blocks from **1**  Antibodies used for immunostainingsCX3CR1CD206HLA-DP, DQ, DRCD11bCD45CD68CD14CD163IL-9RIgG1 IsotypeIgG2b,k IsotypeMOGTMEM 119IL-9CD4CD8

Paper: PMC7204302
